Paper: PMC3667038
Source: Rummagene, which extracts columns of genes from supplementary tables. Genes are given as human symbols even where the study used another organism, and not in the table's order.

Column: pone.0065443.s006.doc-0-Partner
Caption: is bound to another human interaction partner. These cases fall into three distinct categories (**Table S6**)  List of PDB structures showing E3 ligase interactions with human partners.(DOC)  Click here for additional data file
Genes (17): H3C1, UBE2L3, MET, UBE2D1, SMAD7, H3C15, UBE2G2, USP7, VCP, CD2AP, TP53, RYBP, ZAP70, SH3KBP1, H3-3A, SMAD1, CACYBP

Column: pone.0065443.s003.xls-Munka1-Unnamed_1
Caption: curated database contains 2 E1, 29 E2 and 563 E3 enzymes (Tables S1, S2, **S3**)  All information regarding 258 adaptor proteins, for which data have been collected from KEGG database and all calculated results, related to disorder and connectivity are included.(XLS)  Click here for additional data file
Genes (256): BTBD6, FBXO10, KLHL10, KLHL1, FBXW11, ASB17, ZYG11B, ZBTB43, WSB1, FBXL8, BTBD7, CCNF, ZBTB41, ZBTB46, ZBTB3, ANAPC4, ZBTB22, SOCS2, FBXO39, FBXO45, CDC23, ABTB1, GAN, FBXL22, SOCS7, SOCS5, FBXO25, KLHL23, ZBTB17, ZBTB24, ABTB2, ENC1, ZBTB32, DCAF6, DCAF1, FBXO38, GMCL1, FBXL18, DCAF11, ASB10, DET1, BTBD10, FBXO41, KLHL14, FBXW5, ZBTB11, ZYG11A, ASB3, FEM1B, DIABLO, KLHL34, DDB2, SKP1, ASB5, KLHL11, RAB40C, FBXO21, RAB40B, ZBTB6, ASB15, FBXL4, DCAF7, ZBTB1, ZER1, FBXL19, FBXW7, ZBTB33, KLHL6, CRBN, ZBTB26, ASB1, KLHL30, ASB18, KCTD13, ELOC, ZBTB7B, FBXO3, ZBTB44, KBTBD2, ZBTB40, ZBTB4, CUL3, KLHL33, BRWD1, KDM2B, LRR1, FBXO5, ZBTB20, KLHL7, KLHL15, BRWD3, FBXO43, FBXO6, NACC1, SPSB4, ZBTB16, BTRC, KLHL35, DCAF12, KLHL32, FBXO40, DCAF10, FBXW12, KLHL24, SPSB1, FBXO46, KLHL4, VHL, ZBTB47, KBTBD8, BTBD8, ZBTB7C, DDB1, FBXL5, ZBTB8B, FBXL2, CUL1, KLHL8, FBXL13, RHOBTB1, ASB11, KLHL28, FBXO22, ASB14, SPOP, KLHL29, CDC26, ANAPC13, KBTBD4, FBXL7, FBXO2, ZBTB9, RHOBTB3, KLHL27, FBXO11, TNFAIP1, ZBTB5, FBXO17, FBXO47, FBXL16, ASB12, KLHL40, DCAF5, FBXO31, KLHL38, NACC2, FBXL6, FBXO36, KBTBD3, ZBTB38, FBXO24, KLHL22, FBXW8, DCAF13, ASB4, FBXO34, ASB7, ERCC8, ASB6, ELOB, FBXO8, ZBTB45, FBH1, WSB2, KBTBD11, ASB9, LMO7, DDA1, KDM2A, SOCS6, KLHL26, SLX4, KLHL5, ASB2, ANAPC1, DTL, FBXO28, BTBD1, KLHL18, RHOBTB2, KLHL20, DCAF4, FBXO7, KLHL21, FBXW4, SOCS3, FBXL20, FBXO30, FBXO32, FBXW9, CUL5, BTBD3, ZBTB37, SPSB3, ZBTB12, LRRC41, ZBTB7A, ANAPC2, CISH, DCAF8, ZBTB8A, FBXO27, ZBTB25, TRPC4AP, KEAP1, KLHL36, TSPAN17, ABTB3, KCTD10, FBXL3, KLHL25, ZBTB10, KLHL2, CUL2, FBXW10, ASB8, SPSB2, FBXO9, BTBD16, FBXO15, KLHL31, FBXW2, DCAF15, ANAPC5, FBXO44, KBTBD7, CUL4B, FBXO42, SKP2, ASB13, KLHL17, FBXL17, ASB16, FBXL15, ANAPC10, KLHL3, FBXL14, KLHL41, FBXO16, WDTC1, SOCS4, FBXL12, KLHL12, PHIP, KLHL13, ZBTB39, SOCS1, FBXO4, FBXO33, ZBTB34, CDC27, ZBTB48, BTBD9, BTBD2, ZBTB2, CUL4A

Column: pone.0065443.s002.xls-Munka1-Unnamed_1
Caption: carefully curated database contains 2 E1, 29 E2 and 563 E3 enzymes (Tables S1, **S2**)  All information regarding 305 E3s, for which data have been collected from the literature and KEGG database, and also all calculated data related to disorder and connectivity are included.(XLS)  Click here for additional data file
Genes (300): RNF25, UBR3, RNF41, TRIM44, RC3H1, TRIM17, RAG1, ANAPC11, TRIM69, MIB1, DEF8, HACE1, TRIM15, RNF157, TRAF2, SNURF, HERC4, TRIM63, UBE3A, RNF216, TRIM8, TRIM10, TRIM22, RNF34, TRIM61, MKRN3, MEX3B, MKRN1, TRAF5, VPS8, MARCHF8, HECW1, CBLB, PELI3, HERC2, UBR4, TRIP12, PML, RNF10, ARIH2, UBE3C, RNF126, BIRC3, TRIM28, RNF133, UBR5, RNF24, PRPF19, TRIM47, DTX1, RNF20, XIAP, UBE3B, RLIM, MNAT1, MARCHF2, CBL, TRIM13, MARCHF5, TRIM45, DTX3L, ANKIB1, CHFR, SART1, HECTD3, MAP3K1, RSPRY1, PCGF6, RNF217, RNF183, TRIM58, RNF168, ZSWIM2, DTX2, RNF113A, TRIM43, RNF31, RNFT1, NSMCE1, MGRN1, FANCL, RNF103, TRIM34, RNF125, CGRRF1, COP1, IRF2BPL, TRIM46, MARCHF1, RNF32, TRIM21, RNF135, TRIM68, PJA1, SMURF2, TRIM59, RNF13, TRIM42, RNF167, TRIM26, RBCK1, RNF121, TRIML1, UBE4B, UBR1, RMND5B, TRIM67, RNF138, RNF7, MARCHF9, RNF144B, RNF181, TRIM66, UNK, TRIM39, BIRC7, AMFR, LNX1, RNF212, MSL2, AIRE, BFAR, RNF111, UBR2, ZNRF1, WWP2, TRIM32, TRIM4, RNF187, SH3RF2, RUFY1, TRIM3, LTN1, TRAF7, RNF152, CCNB1IP1, PELI2, RNF139, NHLRC1, TRIM52, PPIL2, PJA2, MARCHF4, TRIM49, TRIM7, RNF8, CBLC, NSD2, TRIM9, SHPRH, RC3H2, ZNRF3, HERC1, TRIM56, PCGF5, VPS41, UHRF1, NEURL1, TRIM51, TRIM41, ZNRF4, KAT6A, RFPL2, RNF40, PRKN, TRAF3, PHF7, MARCHF11, TRIM64, LONRF1, LONRF3, ITCH, CNOT4, RNF114, RNF144A, TRIM11, MARCHF7, RNF186, MKRN2, RING1, TRIM72, RAD18, UBE4A, OBI1, HLTF, RNF11, PHF21A, TRIM31, RNF26, MID1, HECTD1, RNF175, VPS11, BIRC2, RNF150, RNF146, WWP1, RNF122, RNF182, BMI1, TRIM6, TRIM62, BRCA1, TRIM48, RNF213, ARK2C, STUB1, TRIM55, ZMIZ2, TRAF6, RNF6, RNF128, UBOX5, TRIM37, ZMYND11, ZNF598, RNF208, HECW2, TRIM40, MTF2, TRAIP, TRIM14, PCGF2, NFX1, TRIM60, MUL1, TRIM33, NEURL1B, MARCHF10, MDM2, BARD1, TRIM24, MDM4, RFWD3, TOPORS, PCGF1, TRIM38, SMURF1, RNF5, SYTL4, CHD3, LRSAM1, MARCHF3, TRIM35, CUL9, SH3RF1, TRIM2, RNF17, TRIM25, ADNP, HERC3, TRIM71, RNF166, TRIM65, TRIM50, RNF170, RNF19A, RNF151, PEX2, SIAH2, ARIH1, RBX1, RNF2, RNF141, RNF43, MYCBP2, MARCHF6, CBLL1, LNX2, PDZRN3, BRAP, DTX4, TRIM5, RNF130, HUWE1, DZIP3, RNF115, RCHY1, ZNRF2, PELI1, TRIM16, RNF19B, RFFL, HECTD2, MID2, UHRF2, RNF14, RNF112, UBR7, TRIM29, TRIM23, MYLIP, SIAH1, TRIM27, SYVN1, PCGF3, NEDD4, TRIM54, MIB2, RNF123

Column: pone.0065443.s001.xls-Munka1-Unnamed_1
Caption: [23]–[25]. Our carefully curated database contains 2 E1, 29 E2 and 563 E3 enzymes (**Tables S1**)  Contains information regarding E1s and E2s and all disorder related calculations performed(XLS)  Click here for additional data file
Genes (31): UBA1, UBE2Z, UBE2Q1, UBE2H, UBE2N, UBE2U, UBE2V1, UBE2T, UBE2J2, UBE2G1, BIRC6, UBE2A, UBE2J1, UBE2L6, UBE2K, UBE2W, UBE2Q2, UBE2L3, UBE2E1, UBE2E3, UBE2C, UBE2M, UBE2S, UBE2D1, UBE2I, UBE2R2, CDC34, UBA6, UBE2G2, UBE2F, UBE2O
